Gene lists read by software from the paper's tables and supplementary files (Rummagene). Names were converted to human gene symbols, whatever the organism studied; row order is not kept.

Genes (705): ABCC2 ABHD6 ACAD11 ACTL9 ACTR3B ACVR2A ADA2 ADAM28 ADAMTS1 ADD2 ADGRE1 ADGRF1 ADORA3 ADRA1B AFF4 AGPAT2 AKAP7 AKR1C2 AKT1 AKT2 ALAS1 ALAS2 ALDH5A1 ALG14 ALOX5 AMPD3 ANK3 ANKMY1 ANKRD16 ANO8 ANXA5 APOE ARAF ARHGAP11A ARHGAP18 ARID2 ARL4C ARL6IP5 ARR3 ASPM ATAD2B ATE1 ATF3 ATP6AP2 ATP6V0A4 ATP6V1A ATP9A AXL B9D1 BCAR3 BCL11A BCL3 BMF BORA BSND BTBD9 BTN3A2 BTN3A3 C12orf75 C16orf86 C19orf73 C1GALT1C1 C1R C1orf115 C2CD4A C2orf78 C5AR1 CA2 CABP7 CABYR CACNA1S CADM1 CALML6 CAP2 CAPSL CAV1 CBFA2T3 CBX2 CCDC107 CCDC141 CCDC28B CCL2 CCL21 CCNB2 CD14 CD163L1 CD207 CD36 CD83 CD86 CD9 CDC45 CDCA7 CDH9 CDK2AP2 CDKN2B CDNF CEACAM16 CENPA CENPK CER1 CFAP20 CFAP58 CFAP70 CHAMP1 CHRNB4 CHST7 CIAO3 CKB CLASP2 CLASRP CLEC4E CLEC6A CLIP4 CLN8 CMKLR2 CMPK2 COBL COL10A1 COLEC12 CPA2 CPED1 CPN2 CPNE4 CPNE6 CRBN CREG1 CRTAM CRYBB2 CSNK1G2 CSTB CTC1 CTSB CTSL CTSS CTTNBP2 CX3CR1 CXCL1 CXCL13 CXCL8 CXCR2 CYBB CYP1B1 CYP27A1 CYP2W1 CYTIP DAPL1 DCAF11 DCAF12 DCAF12L1 DDIT4L DEFB132 DENND4C DGKI DHX57 DHX58 DIAPH3 DNA2 DNAJC18 DNAJC25 DNAJC6 DNM2 DPH7 DSCC1 DTX4 DUSP4 DUSP6 DUSP9 E2F7 EEF1A2 EFNA5 EFNB1 EHF EIF4A3 ELOA2 EMP1 ENAH ENPP4 ENTPD2 EPB41L3 EPSTI1 ERLIN1 ERRFI1 ETV5 EVI2A F11 FABP4 FADS2 FAM169A FARP1 FASTKD3 FAT3 FATE1 FBP2 FBXO38 FBXW11 FCRL6 FGD5 FIGNL1 FKBP14 FLT3 FNIP2 FOSL1 FOXR1 FSHR FUCA1 FUOM FUT1 FYB1 FYN GABRB3 GABRG2 GAD1 GADD45G GALNT5 GATA4 GCAT GCNT3 GDF11 GEM GID4 GIMAP4 GJB1 GM2A GNRH2 GNS GORASP1 GPC6 GPNMB GPR150 GPR183 GPR34 GPR6 GPR65 GPR68 GPR78 GRIK3 GRK6 GRM6 GRPR GTF2I GTF3C4 GYPB H2BC11 H4C13 H4C3 HACD1 HACE1 HAVCR2 HCK HFM1 HIC1 HNRNPA3 HOXA1 HOXB5 HOXB9 HR HS3ST1 HTR3B HTR5A HUS1 HYCC1 IAPP ID1 ID3 IFFO1 IFI30 IFI44L IFIH1 IFIT1 IFNA7 IFNGR1 IFNL1 IGF1R IGFBP3 IGFLR1 IGSF1 IL10RA IL1B IL32 IL6ST ILDR1 INHBE INSL4 IPO8 IRF3 ISG15 ITGA6 ITGB1 ITGB5 ITK ITPR2 JAG1 JRKL JUN JUNB KCNE4 KCNJ2 KCNJ4 KCTD14 KIF11 KIF14 KIF1C KIF21B KIF24 KIFBP KIT KLHDC8B KLHL18 KLHL9 KRABD3 KRTAP8-1 L3MBTL3 LACTB LAMC2 LAMP5 LCOR LEFTY1 LGALS14 LGALS3 LGMN LILRB3 LIPI LMAN1L LRP6 LRRC3B LRRCC1 LTBP4 LY96 LYG2 LYVE1 MAFB MAGI2 MAMLD1 MAP3K13 MAP3K19 MAP3K2 MAP3K7CL MAP6D1 MAPRE3 MARCKS MASTL MAZ MB MBLAC2 MCHR1 MCM8 MDFIC ME1 MEIOB MEIS2 MERTK METTL16 METTL17 METTL18 METTL4 MFHAS1 MIA MMP25 MMP9 MORC3 MPV17L2 MRGPRE MRGPRX2 MRPL44 MS4A3 MS4A7 MSC MTG2 MTHFR MTMR2 MTRF1 MTSS1 MTX3 MYBPH MYC MYH6 MYL6 MYO16 MYOM2 MYSM1 MYT1 MYT1L N4BP2L1 N4BP2L2 NACC1 NCF4 NCKAP1 NCR2 NEDD4 NEFM NEIL1 NEIL3 NEK2 NET1 NEUROD2 NFKBIA NFKBIZ NHERF4 NIT1 NKX2-8 NLRC4 NMUR1 NOX3 NPAS2 NPC2 NPL NPR3 NR4A3 NRCAM NT5DC1 NUP210 NXPH2 OAF OAS1 OCSTAMP OLIG2 ONECUT2 OPALIN OPRK1 OR7C2 ORC6 OSBPL10 OSBPL1A OSGEPL1 OSM OTUD3 OTX1 OXCT1 P2RX3 PANK1 PARG PARP12 PATE1 PBK PCLO PDE3A PDGFB PDGFC PDGFRL PDZD7 PF4V1 PFKL PFN2 PGAM2 PGC PHF6 PHLDA1 PHLDA3 PIGU PIH1D2 PIM1 PIR PISD PLA2G2C PLEKHG7 PLEKHO1 PLIN2 PLPP3 PLXNA2 PLXNC1 PNPLA7 PODXL POU4F2 PPM1E PRDX2 PRKCB PRL PROC PRODH2 PROK1 PROSER2 PRPH2 PRSS27 PSD4 PSENEN PSMA8 PTBP2 PTCRA PTPRE PTPRF PUSL1 PWWP2B PYGO2 PYY QKI QRSL1 RAB11B RAB18 RAB20 RAB37 RAB5C RAPGEF4 RARRES1 RASGEF1C RBM20 RBM47 RC3H2 RCAN1 RCAN3 RCBTB2 RCOR2 RDH14 REG1A RELB REM1 RFX6 RGL1 RGS2 RHBDL3 RHPN2 RIC1 RNASEH2B RND3 RNF112 RNF135 RNF141 RNF175 RNPEPL1 ROR1 RORA RPP40 RPS6KA2 RPS6KA5 RRAGD RREB1 RSL1D1 RTEL1 RUNX1T1 S100A12 S100G S1PR2 SACS SALL4 SAMSN1 SAMTOR SAT1 SCD5 SDHAF4 SELENOM SEMA3C SEMA4B SEZ6 SFN SFT2D3 SH3BP4 SH3TC1 SHPK SIRAL2 SLAIN1 SLAMF8 SLC11A2 SLC12A1 SLC12A6 SLC13A4 SLC16A14 SLC16A6 SLC1A7 SLC22A6 SLC25A47 SLC26A11 SLC2A3 SLC34A3 SLC38A6 SLC39A3 SLC44A1 SLC4A7 SLC6A15 SLC7A14 SLFN12L SLIT1 SMC2 SMOC1 SMTN SNAPC1 SNX10 SNX16 SOD2 SOWAHA SOX11 SOX12 SP140 SP6 SPAST SPATA25 SPATA6 SPC25 SPINK1 SPNS3 SPP1 SPRR3 SPTBN1 SPTSSA SREBF2 SRGN ST3GAL5 STARD13 STAT1 STMN1 STS SUCNR1 SULT1A1 SUV39H2 SWSAP1 SYCP2L SYNPO2 SYT13 TAC4 TAF4 TAF4B TBX5 TDO2 TDRKH TENM4 TEX13A TEX15 TEX47 TFAP2C TFDP1 TGFBI THBS4 TIPARP TLCD3A TLE4 TLR5 TM2D1 TMEM200A TMEM243 TMEM252 TMEM74B TMEM92 TMIGD2 TMPRSS5 TNFAIP3 TNFAIP6 TNFRSF10A TNNC2 TNR TOP2A TOP2B TP53INP2 TPST1 TPX2 TRIM22 TRIP11 TRIP13 TRPM8 TSACC TSPAN10 TSPAN15 TTC16 TTC23 TTC28 TTC31 TTI1 TUBA8 TYMS TYSND1 UBE2T UFM1 UHRF1 UHRF2 URB2 VAMP5 VASP VAT1L VCAM1 VDR VEGFC VLDLR VPS41 VRTN VWA5B1 VWCE WBP2NL WDFY4 WDR90 WSCD1 WT1 ZBTB44 ZBTB8A ZC3H12C ZCCHC2 ZFP36L1 ZFP69B ZMYM1 ZMYM6 ZNF140 ZNF197 ZNF239 ZNF254 ZNF300 ZNF35 ZNF37A ZNF382 ZNF449 ZNF530 ZNF567 ZNF57 ZNF615 ZNF622 ZNF680 ZNF70 ZNF710 ZWINT
Column: 1471-2180-10-244-S1.XLSX-S1_A-Unnamed_2
Caption: RT-qPCR was performed using gene-specific primers (shown in Additional file **1**)  Additional file 1Tables S1.A-I. Excel file containing Tables S1.A through S1.I as individual tab-accessible tables within a single file (Supplemental Table S1.A-I)  Click here for file

Genes (2203): A4GALT AAMP AASDHPPT ABCC10 ABCC2 ABCC3 ABCD3 ABCE1 ABHD15 ABHD6 ABRAXAS1 ABTB2 ACAD11 ACAP2 ACAT1 ACD ACER3 ACLY ACOT11 ACOX1 ACSL1 ACSL4 ACTL9 ACTR10 ACTR2 ACTR3B ACVR2A ADA2 ADAM15 ADAM17 ADAM28 ADAMTS1 ADAMTS15 ADCY7 ADD2 ADGRA2 ADGRE1 ADGRF1 ADGRL1 ADGRL2 ADI1 ADNP ADNP2 ADORA3 ADRA1B ADSS2 AFF4 AFTPH AGPAT2 AGPAT5 AGTPBP1 AIM2 AK2 AK3 AKAP7 AKAP9 AKIRIN2 AKR1A1 AKR1C2 AKR1E2 AKT1 AKT2 ALAS1 ALAS2 ALDH1A1 ALDH5A1 ALG14 ALOX5 ALOX5AP ALPK1 ALYREF AMBRA1 AMPD3 ANGPTL6 ANK3 ANKIB1 ANKMY1 ANKRD10 ANKRD13A ANKRD16 ANKRD50 ANKS1A ANKZF1 ANLN ANO8 ANOS1 ANP32B ANTXR1 ANXA4 ANXA5 AOPEP AP2A2 APAF1 APOC1 APOE APOO APRT ARAF ARF3 ARF4 ARFGEF1 ARFGEF2 ARHGAP1 ARHGAP10 ARHGAP11A ARHGAP12 ARHGAP17 ARHGAP18 ARHGAP25 ARHGEF1 ARHGEF6 ARID1A ARID2 ARL1 ARL4C ARL6IP5 ARLN ARMC2 ARMC5 ARMC8 ARMCX1 ARMCX3 ARMH3 ARR3 ARRB2 ARRDC3 ARX ASAP1 ASPHD2 ASPM ATAD2B ATAD5 ATE1 ATF3 ATF5 ATG4C ATM ATOX1 ATP10D ATP13A3 ATP1B1 ATP23 ATP2B1 ATP2B4 ATP5MG ATP6AP1 ATP6AP2 ATP6V0A4 ATP6V0B ATP6V1A ATP6V1C1 ATP6V1D ATP6V1F ATP6V1G1 ATP6V1H ATP9A ATXN7L1 AUNIP AURKA AURKB AXL AZI2 B4GALT2 B9D1 BACH1 BARX1 BAZ1A BAZ1B BCAR3 BCKDHB BCL11A BCL2 BCL2L12 BCL2L2 BCL3 BEND3 BET1 BICRAL BID BIK BKGD BLCAP BLOC1S2 BLOC1S4 BLVRB BLZF1 BMAL1 BMF BORA BPNT2 BRCA1 BSND BTBD9 BTG1 BTN3A2 BTN3A3 BUB1 BUB3 BUD31 C12orf75 C16orf86 C17orf58 C19orf73 C1GALT1C1 C1R C1orf115 C1orf162 C21orf91 C2CD2 C2CD4A C2CD5 C2orf78 C3 C3orf38 C3orf52 C4orf46 C5 C5AR1 C5orf34 C6orf89 C8orf76 C9orf40 C9orf78 CA2 CA7 CAAP1 CAB39L CABP7 CABYR CACNA1S CADM1 CALHM2 CALM1 CALML6 CALR CAMK2D CAP2 CAPG CAPRIN2 CAPSL CARHSP1 CARS1 CASP1 CASP4 CASP9 CAT CAV1 CBFA2T3 CBFB CBX2 CBX3 CCAR1 CCDC107 CCDC138 CCDC141 CCDC170 CCDC183 CCDC186 CCDC28A CCDC28B CCDC88B CCKAR CCL2 CCL21 CCL26 CCL5 CCNA2 CCNB1 CCNB2 CCNE2 CCNF CCNG1 CCR1 CCS CCSAP CCT7 CD14 CD163L1 CD207 CD302 CD36 CD38 CD44 CD46 CD52 CD53 CD68 CD70 CD83 CD84 CD86 CD9 CD99L2 CDC37 CDC45 CDCA2 CDCA4 CDCA5 CDCA7 CDCA8 CDH15 CDH2 CDH9 CDK13 CDK2 CDK2AP2 CDKN1A CDKN2B CDNF CDS2 CEACAM16 CEBPB CEBPG CENPA CENPE CENPK CENPO CENPQ CENPU CEP135 CEP15 CEP192 CEP43 CEP70 CEP72 CEPT1 CER1 CETN2 CETN3 CFAP20 CFAP58 CFAP70 CFL2 CHAF1A CHAMP1 CHCHD5 CHD1L CHD4 CHD6 CHD9 CHEK2 CHMP2B CHMP5 CHRNB4 CHST7 CHSY1 CIAO3 CITED2 CKAP2 CKB CKS1B CLASP2 CLASRP CLC CLCN3 CLCN6 CLEC11A CLEC4E CLEC6A CLEC7A CLIC4 CLIP1 CLIP4 CLK1 CLK4 CLN5 CLN8 CLTB CLTRN CMAS CMKLR2 CMPK2 CMTM3 CMTM6 CMTM7 CNN3 CNNM3 CNOT2 CNOT8 CNRIP1 CNTN4 COA7 COBL COG1 COIL COL10A1 COL4A1 COL6A1 COL8A2 COLEC12 COMMD1 COMMD9 COPRS COPS3 COQ10A COQ10B COQ8A CORO1A CORO1C COX7A2 CPA2 CPD CPED1 CPM CPN2 CPNE1 CPNE3 CPNE4 CPNE6 CPPED1 CPSF3 CPSF4 CPVL CRBN CREB3 CREB5 CREBZF CREG1 CRH CRTAM CRYAA CRYBB2 CSE1L CSF1R CSNK1G2 CSTB CSTF3 CTBS CTC1 CTNNAL1 CTPS1 CTRL CTSB CTSC CTSL CTSS CTSZ CTTNBP2 CUL4A CUL4B CUTC CWC27 CX3CR1 CXCL1 CXCL10 CXCL13 CXCL8 CXCR2 CXXC5 CYB5R1 CYB5R4 CYBB CYFIP1 CYP1B1 CYP27A1 CYP2W1 CYP7A1 CYP7B1 CYTH1 CYTH3 CYTIP DAPK1 DAPL1 DARS2 DAZAP1 DBI DBP DBT DCAF11 DCAF12 DCAF12L1 DCK DCLRE1B DCTD DCTPP1 DCUN1D1 DCUN1D2 DCUN1D5 DCXR DDB1 DDHD2 DDIAS DDIT3 DDIT4L DDX18 DDX39A DDX46 DEDD2 DEFB132 DEGS1 DENND1A DENND4C DERA DGCR8 DGKD DGKI DHODH DHRS3 DHRS7 DHX15 DHX34 DHX57 DHX58 DIAPH3 DIDO1 DIP2B DIPK1B DIXDC1 DLAT DMXL2 DNA2 DNAAF5 DNAJB6 DNAJC10 DNAJC18 DNAJC25 DNAJC5 DNAJC6 DNASE2 DNM2 DNPEP DNTTIP2 DOCK10 DOCK11 DOCK8 DOT1L DPH7 DPP9 DPYD DPYSL2 DRAM2 DSCC1 DTL DTX3L DTX4 DTYMK DUS4L DUSP1 DUSP10 DUSP11 DUSP4 DUSP6 DUSP9 DUT DYNC1I2 DYNLT1 DYRK2 DZANK1 E2F2 E2F3 E2F4 E2F7 E2F8 EAF2 ECI1 EDC4 EDEM1 EDEM3 EDN3 EDRF1 EEF1A2 EFNA4 EFNA5 EFNB1 EGR1 EHD4 EHF EHHADH EIF1AX EIF2B4 EIF2B5 EIF3A EIF4A3 EIF4EBP2 EIF5A2 ELOA2 EMB EMC2 EMC3 EMP1 EMP3 ENAH ENDOG ENGASE ENPP4 ENTPD2 ENTREP3 EPB41L3 EPS8 EPSTI1 ERBB2 ERBIN ERCC6L ERLIN1 ERRFI1 ESCO1 ESPL1 ETF1 ETV5 EVI2A EVL EXOC1 EXOSC8 F11 F11R F13A1 FABP4 FADS2 FAH FAM107B FAM110B FAM117A FAM169A FAM177A1 FAM199X FAM20B FAM20C FAM216A FAM217B FAM241A FAM89B FANCF FANCG FARP1 FASTKD3 FAT1 FAT3 FATE1 FBL FBN2 FBP2 FBXL18 FBXO38 FBXO42 FBXO6 FBXW11 FBXW4 FBXW5 FCHSD2 FCRL6 FDX2 FECH FGD5 FGR FHL2 FIG4 FIGNL1 FKBP14 FLII FLT3 FMNL2 FMR1 FNDC3A FNIP2 FOSL1 FOSL2 FOXD1 FOXL2 FOXN2 FOXR1 FRAT1 FRAT2 FRMD4A FRMD4B FRS3 FRY FSHR FTSJ1 FUCA1 FUOM FUS FUT1 FUT4 FYB1 FYN G0S2 G6PD GAA GAB2 GABARAP GABBR2 GABRB3 GABRG2 GAD1 GADD45G GAL GALC GALK2 GALM GALNT1 GALNT2 GALNT5 GALNT7 GAREM1 GAS2L1 GATA4 GBA1 GBE1 GBP2 GCAT GCLM GCNT2 GCNT3 GDE1 GDF11 GEM GEMIN8 GFM2 GFPT1 GGH GGT5 GID4 GIMAP4 GIMAP5 GIPC1 GJB1 GLE1 GLIPR2 GLRB GLRX2 GLRX5 GLUL GM2A GMPS GNA11 GNA13 GNA15 GNB4 GNB5 GNMT GNPDA1 GNPNAT1 GNPTG GNRH2 GNS GOLGA2 GOLGA5 GOLGA7 GOLGA8B GOLPH3L GORAB GORASP1 GPATCH1 GPATCH4 GPC1 GPC6 GPD1L GPNMB GPR150 GPR160 GPR183 GPR34 GPR6 GPR65 GPR68 GPR78 GPR82 GPSM2 GPX4 GRIK3 GRIPAP1 GRK4 GRK6 GRM6 GRN GRPR GSAP GSR GTF2H5 GTF2I GTF3C4 GTPBP4 GUCY2D GYG1 GYPB H2AX H2BC11 H2BC12 H4C13 H4C3 HACD1 HACE1 HADH HAT1 HAUS8 HAVCR2 HBEGF HBP1 HCFC1 HCK HDHD5 HDLBP HECA HECTD3 HELLS HERC5 HEXA HEXB HFM1 HIC1 HIC2 HILPDA HINT3 HJURP HK1 HLX HMGA1 HMGB1 HMOX1 HNRNPA2B1 HNRNPA3 HNRNPDL HNRNPH3 HNRNPM HNRNPU HOXA1 HOXB5 HOXB9 HPCAL1 HPRT1 HPS4 HR HS3ST1 HSD11B1 HSD17B12 HSD17B4 HTATIP2 HTATSF1 HTR1E HTR3B HTR5A HUS1 HYCC1 IAPP IBTK ICAM1 ID1 ID3 IDH3B IDH3G IDS IER2 IER5 IFFO1 IFI16 IFI30 IFI44L IFI6 IFIH1 IFIT1 IFIT2 IFITM1 IFNA7 IFNAR2 IFNGR1 IFNGR2 IFNL1 IFRD2 IFT20 IFT25 IFT74 IGF1R IGFBP2 IGFBP3 IGFBP7 IGFLR1 IGSF1 IKBKE IKZF1 IL10RA IL13RA1 IL1B IL1R1 IL32 IL3RA IL4R IL6ST IL7R ILDR1 ILRUN ING1 ING5 INHBE INO80E INPP5E INSIG1 INSL4 INTS10 INTS13 IP6K1 IPO4 IPO8 IQGAP2 IRAG2 IRF2BPL IRF3 IRF7 IRF8 IRF9 IRX5 ISG15 ITFG1 ITGA6 ITGAX ITGB1 ITGB3BP ITGB5 ITK ITM2C ITPR1 ITPR2 ITPRIPL2 IVNS1ABP JAG1 JKAMP JPT1 JRKL JUN JUNB KAT2A KAT2B KBTBD11 KBTBD4 KBTBD6 KCNA7 KCNE3 KCNE4 KCNJ1 KCNJ2 KCNJ4 KCNN2 KCNQ1 KCTD14 KCTD3 KHDC4 KHDRBS3 KIAA1586 KIF11 KIF14 KIF15 KIF1C KIF20A KIF20B KIF21B KIF22 KIF24 KIF2A KIF2C KIFBP KIT KLF10 KLF13 KLF9 KLHDC10 KLHDC8B KLHL18 KLHL6 KLHL9 KPNA4 KRABD3 KRCC1 KRTAP17-1 KRTAP8-1 KYNU L3MBTL3 LACTB LAG3 LAMC2 LAMP5 LAMTOR1 LAMTOR3 LAPTM4B LAPTM5 LARP6 LBR LCLAT1 LCOR LCP2 LEFTY1 LEMD3 LGALS14 LGALS3 LGALS3BP LGMN LGR4 LHFPL2 LILRA2 LILRB2 LILRB3 LIMK1 LIMK2 LIPI LMAN1L LMBRD1 LNX2 LPAR4 LPL LPP LRBA LRFN4 LRP10 LRP11 LRP6 LRPPRC LRR1 LRRC28 LRRC34 LRRC3B LRRC58 LRRCC1 LRRK1 LTBP4 LY86 LY96 LYG2 LYPLAL1 LYVE1 LZTR1 MAFB MAGEF1 MAGEH1 MAGI2 MAGT1 MAK16 MAMLD1 MAN2A1 MANEA MAP1LC3B MAP1S MAP2K1 MAP2K5 MAP3K1 MAP3K13 MAP3K19 MAP3K2 MAP3K20 MAP3K4 MAP3K7CL MAP4K3 MAP6D1 MAP7D1 MAPK1IP1L MAPRE3 MARCHF2 MARCHF3 MARCHF6 MARCKS MARCKSL1 MARK1 MARK2 MASTL MATR3 MAZ MB MBD4 MBLAC2 MBOAT1 MBOAT2 MBTPS2 MCCC1 MCFD2 MCHR1 MCM3 MCM6 MCM7 MCM8 MCOLN2 MCOLN3 MCU MDFIC MDH1 ME1 MED29 MED30 MEIOB MEIS2 MELK MERTK METRN METTL16 METTL17 METTL18 METTL3 METTL4 MEX3C MEX3D MFHAS1 MGAT2 MGAT4B MGLL MGST3 MIA MID1IP1 MIF4GD MIMS1 MIOS MITD1 MKKS MLC1 MLLT3 MMADHC MMP14 MMP25 MMP9 MOAP1 MORC3 MOSPD2 MOXD1 MPHOSPH6 MPP1 MPV17L2 MR1 MRGPRE MRGPRX2 MRM2 MRPL11 MRPL22 MRPL3 MRPL33 MRPL4 MRPL42 MRPL44 MRPL49 MRPS10 MRPS27 MRPS33 MRPS9 MRTFB MS4A3 MS4A4A MS4A6A MS4A7 MSANTD3 MSC MSH2 MSH6 MSX2 MT1E MT2A MTA1 MTAP MTARC1 MTF2 MTFR2 MTG1 MTG2 MTHFD1L MTHFR MTM1 MTMR1 MTMR2 MTRF1 MTSS1 MTX3 MX2 MYADM MYBBP1A MYBPH MYC MYCBP MYH6 MYL5 MYL6 MYO16 MYO6 MYOM2 MYOZ1 MYSM1 MYT1 MYT1L MZT1 N4BP2L1 N4BP2L2 NAB1 NACC1 NACC2 NADK2 NAE1 NAGA NAP1L1 NAPA NAXE NCALD NCAPD2 NCAPG2 NCAPH2 NCF4 NCKAP1 NCOA6 NCR2 NDC1 NDRG3 NDUFA2 NDUFA5 NDUFB5 NDUFS4 NECAP1 NEDD4 NEFM NEIL1 NEIL3 NEK2 NET1 NETO2 NEUROD2 NF2 NFAM1 NFE2L1 NFIL3 NFKBIA NFKBIB NFKBIE NFKBIZ NFXL1 NGDN NHERF4 NIBAN2 NINJ1 NIPSNAP2 NISCH NIT1 NKAIN4 NKG7 NKTR NKX2-8 NLN NLRC4 NMB NMUR1 NNT NOLC1 NOP14 NOP16 NOTCH2 NOX3 NPAS2 NPAT NPC2 NPHP4 NPL NPR3 NPRL3 NR4A3 NRARP NRCAM NRIP1 NRXN3 NSD2 NSMCE2 NSUN2 NT5DC1 NTAN1 NTRK3 NUBP2 NUCB2 NUDT15 NUDT2 NUDT4B NUP107 NUP133 NUP153 NUP155 NUP160 NUP205 NUP210 NUP35 NUS1 NVL NXPH2 OAF OARD1 OAS1 OAS3 OAT OAZ2 OCEL1 OCIAD1 OCSTAMP ODC1 ODF2 ODR4 OGFRL1 OIP5 OLIG1 OLIG2 OMA1 ONECUT2 OPALIN OPLAH OPRK1 OPTN OR7C2 ORAI3 ORC6 OSBPL10 OSBPL11 OSBPL1A OSER1 OSGEPL1 OSM OSTM1 OTUD3 OTUD4 OTX1 OXA1L OXCT1 P2RX3 P2RX4 P2RX7 PAG1 PAIP2 PANK1 PANX1 PAPSS1 PAQR3 PARG PARP1 PARP10 PARP12 PARP8 PARPBP PATE1 PAXBP1 PBK PCLAF PCLO PCM1 PCNA PCNT PCSK6 PCYOX1L PDCD10 PDE3A PDGFA PDGFB PDGFC PDGFRL PDLIM1 PDLIM5 PDZD7 PEA15 PEF1 PELI1 PELI2 PEX39 PEX6 PF4V1 PFAS PFKL PFKP PFN2 PGAM2 PGAM5 PGAP6 PGBD2 PGC PGD PGLS PGM1 PGM3 PGP PGR PHACTR3 PHACTR4 PHB1 PHF10 PHF13 PHF19 PHF23 PHF6 PHLDA1 PHLDA3 PI4K2B PICALM PIGC PIGF PIGU PIH1D1 PIH1D2 PIK3AP1 PIK3C2G PIK3CD PIKFYVE PIM1 PIM3 PIP4P2 PIR PISD PITX2 PITX3 PJA2 PKMYT1 PLA2G1B PLA2G2C PLA2G4A PLAGL2 PLAUR PLCXD1 PLEK PLEKHG7 PLEKHO1 PLEKHO2 PLGRKT PLIN2 PLK4 PLOD1 PLPP3 PLXNA2 PLXNB2 PLXNC1 PLXND1 PMAIP1 PMVK PNPLA7 PNRC1 PODXL POGLUT3 POLD3 POLE2 POLE3 POLQ POLR1E POLR3GL POP7 POR POU4F2 PPA2 PPIF PPM1B PPM1E PPME1 PPP1CB PPP1R27 PPP2CB PPP2R3C PPP4R3A PPP6R1 PPWD1 PRC1 PRCP PRDM10 PRDX2 PRDX4 PREB PRKAR2B PRKCB PRKCH PRKDC PRL PRMT5 PRMT6 PROC PRODH2 PROK1 PROSER1 PROSER2 PRPF4 PRPH2 PRPS2 PRSS27 PRTN3 PSAT1 PSD3 PSD4 PSEN2 PSENEN PSMA1 PSMA7 PSMA8 PSMB10 PSMC2 PSMC3IP PSME1 PSRC1 PSTPIP2 PTAFR PTBP2 PTCD3 PTCRA PTK2 PTPN11 PTPN23 PTPRC PTPRE PTPRF PTRH2 PTRHD1 PTTG1IP PTX3 PUS1 PUS3 PUS7 PUSL1 PVALB PWWP2B PYGL PYGO2 PYY QKI QPCT QPRT QRSL1 QTMAN R3HDM1 R3HDM2 RAB11B RAB11FIP1 RAB11FIP2 RAB18 RAB20 RAB22A RAB27A RAB31 RAB33A RAB37 RAB5A RAB5C RABAC1 RABEP2 RABGAP1L RAD17 RAD21 RAD51 RAD54B RALB RANBP3 RANGAP1 RAP1GDS1 RAPGEF4 RARRES1 RASA1 RASAL2 RASGEF1C RASGRP2 RASSF4 RAVER1 RBBP6 RBBP7 RBFA RBM20 RBM26 RBM47 RBM48 RBPJ RC3H2 RCAN1 RCAN3 RCBTB2 RCN2 RCOR2 RCSD1 RDH14 RECQL REG1A REL RELB REM1 RERE RESF1 RETREG3 REXO1 RFC3 RFLNB RFX6 RGL1 RGS10 RGS18 RGS2 RGS7BP RHBDL3 RHOBTB3 RHOC RHOT1 RHPN2 RIC1 RIOK3 RIPK2 RMDN1 RMI1 RMND1 RNASE2 RNASE6 RNASEH2B RNASEH2C RND3 RNF11 RNF112 RNF114 RNF13 RNF130 RNF135 RNF141 RNF146 RNF175 RNF19A RNF20 RNF213 RNF38 RNPEPL1 RO60 ROBO3 ROR1 RORA RPAP1 RPE RPIA RPL14 RPL36A RPL39L RPN1 RPP40 RPRD1A RPS14 RPS6KA2 RPS6KA5 RPS6KB1 RRAGC RRAGD RREB1 RRM1 RRM2 RRP15 RRP9 RRS1 RSL1D1 RSPH9 RSPO2 RSRC1 RTEL1 RTN4 RTP4 RUNX1T1 RUNX2 RUVBL2 RXRA S100A10 S100A12 S100A6 S100B S100G S1PR2 SACS SAFB2 SALL4 SAMD9 SAMSN1 SAMTOR SAPCD2 SASH1 SAT1 SATB2 SAYSD1 SBNO1 SC5D SCD SCD5 SCMH1 SCPEP1 SCRIB SCYL3 SDAD1 SDC2 SDHAF4 SDSL SEC11C SEC22B SEC31A SEC61B SECISBP2 SECISBP2L SECTM1 SEH1L SELENOM SEMA3C SEMA4B SEMA4D SENP1 SENP6 SENP7 SEPTIN10 SERGEF SERINC1 SERINC3 SERPINB1 SERPINB8 SERPINF1 SERPINI2 SERTAD2 SESN2 SESN3 SETD2 SETD5 SEZ6 SFN SFT2D3 SFXN1 SGMS1 SGSM3 SH2B3 SH3BP4 SH3GL1 SH3GLB1 SH3TC1 SHARPIN SHB SHCBP1 SHKBP1 SHLD2 SHMT2 SHOX2 SHPK SIGLEC14 SIMC1 SIPA1L1 SIRAL2 SIRPA SIVA1 SIX2 SKA1 SKAP2 SKIC3 SKP2 SLA SLAIN1 SLAMF8 SLBP SLC11A2 SLC12A1 SLC12A6 SLC12A9 SLC13A4 SLC15A4 SLC16A14 SLC16A6 SLC17A5 SLC19A1 SLC1A3 SLC1A6 SLC1A7 SLC22A15 SLC22A6 SLC23A2 SLC25A12 SLC25A17 SLC25A20 SLC25A25 SLC25A37 SLC25A4 SLC25A47 SLC26A11 SLC26A6 SLC29A1 SLC2A3 SLC2A4RG SLC31A1 SLC31A2 SLC34A3 SLC38A1 SLC38A6 SLC39A3 SLC3A2 SLC43A2 SLC44A1 SLC4A7 SLC4A9 SLC5A1 SLC66A3 SLC67A1 SLC6A15 SLC71A1 SLC71A2 SLC7A14 SLC7A5 SLC7A6OS SLFN12L SLIT1 SLPI SMAD7 SMARCC1 SMC2 SMC4 SMDT1 SMIM29 SMIM7 SMOC1 SMTN SMURF2 SNAPC1 SNAPC2 SNIP1 SNRK SNRNP25 SNRNP70 SNRPA SNRPG SNTB1 SNX1 SNX10 SNX15 SNX16 SNX24 SNX4 SNX6 SOAT1 SOCS5 SOD2 SOFU1 SORT1 SOWAHA SOX11 SOX12 SP140 SP6 SPA17 SPAG5 SPAST SPATA25 SPATA2L SPATA6 SPC25 SPDL1 SPEF2 SPINK1 SPNS3 SPOPL SPP1 SPRR3 SPTBN1 SPTSSA SQOR SREBF1 SREBF2 SRFBP1 SRGAP2 SRGN SRSF1 SRSF11 SRSF2 SSNA1 ST14 ST3GAL3 ST3GAL4 ST3GAL5 ST3GAL6 STARD13 STAT1 STAT2 STEAP3 STING1 STK40 STMN1 STRBP STS STX11 STX12 STX3 STX4 STX7 SUCNR1 SULT1A1 SUPT6H SUSD3 SUSD6 SUV39H2 SUZ12 SWAP70 SWSAP1 SYCP2L SYF2 SYNCRIP SYNPO2 SYT13 SYT15 TAB2 TAC4 TADA1 TAF1L TAF4 TAF4B TAF5 TAF5L TANGO2 TANK TARBP1 TBC1D23 TBX1 TBX5 TCAIM TCEAL1 TCEAL9 TCERG1 TCERG1L TCF20 TCFL5 TCIRG1 TDO2 TDP2 TDRD7 TDRKH TEFM TENM4 TES TESK1 TEX13A TEX15 TEX2 TEX47 TFAP2C TFB2M TFCP2 TFDP1 TFEC TFR2 TGFBI THAP8 THBS4 THOC7 TIGD2 TIMELESS TIMM17B TIMP2 TIPARP TIPIN TK1 TLCD3A TLE1 TLE4 TLN1 TLR1 TLR5 TM2D1 TM2D2 TM2D3 TMA16 TMBIM6 TMED4 TMED5 TMEM123 TMEM126B TMEM127 TMEM138 TMEM154 TMEM158 TMEM167B TMEM168 TMEM176B TMEM181 TMEM192 TMEM200A TMEM209 TMEM243 TMEM245 TMEM252 TMEM255A TMEM263 TMEM41A TMEM60 TMEM63A TMEM65 TMEM74B TMEM92 TMEM97 TMIGD2 TMPRSS5 TMT1A TNFAIP2 TNFAIP3 TNFAIP6 TNFAIP8 TNFRSF10A TNFRSF1B TNN TNNC2 TNPO1 TNR TOP2A TOP2B TOPBP1 TOR1B TOR3A TP53INP2 TPD52L2 TPRG1L TPST1 TPST2 TPX2 TRA2B TRABD TRAF2 TRAF6 TRAF7 TRAM1 TRAPPC11 TREM2 TRHDE TRIB3 TRIM14 TRIM22 TRIM35 TRIM36 TRIM41 TRIM59 TRIP11 TRIP13 TRIP6 TRMT10C TRMT1L TROAP TRPM8 TRPS1 TRPV2 TRUB1 TSACC TSEN54 TSHZ1 TSPAN10 TSPAN15 TSPAN17 TSPAN32 TSPAN5 TSPAN6 TTC1 TTC16 TTC23 TTC28 TTC31 TTC7B TTI1 TTK TTLL4 TTYH2 TTYH3 TUBA4A TUBA8 TUBB2A TUBB4B TULP4 TWIST1 TXNDC15 TXNL1 TYMS TYSND1 UAP1L1 UBALD2 UBE2C UBE2F UBE2J2 UBE2R2 UBE2T UBE2V2 UBR7 UCHL5 UCK2 UFM1 UGGT1 UHRF1 UHRF2 UNKL UPF2 URB2 URI1 UROD USO1 USP1 USP18 USP42 USP48 USP9X UTP11 UTP25 UTRN UTS2 UVRAG VAMP5 VASP VAT1L VCAM1 VCPKMT VDR VEGFB VEGFC VHL VIM VLDLR VMA21 VPS11 VPS13A VPS26C VPS37B VPS37C VPS39 VPS41 VPS45 VPS4A VRTN VWA5B1 VWCE WAC WASHC3 WBP2 WBP2NL WDFY1 WDFY3 WDFY4 WDHD1 WDR11 WDR18 WDR3 WDR43 WDR44 WDR45B WDR48 WDR62 WDR89 WDR90 WDR91 WFDC1 WNK3 WNT6 WRN WSB2 WSCD1 WT1 XKR6 XPA XPO1 XYLB YBX2 YIF1A YIPF1 YIPF5 YIPF6 YJU2B YTHDC1 YWHAH ZBED5 ZBTB11 ZBTB40 ZBTB44 ZBTB7A ZBTB8A ZC3H12C ZCCHC14 ZCCHC2 ZCCHC3 ZDHHC13 ZEB2 ZFAND5 ZFP36L1 ZFP69 ZFP69B ZFP91 ZIC2 ZKSCAN1 ZMAT1 ZMIZ1 ZMYM1 ZMYM3 ZMYM6 ZNF124 ZNF140 ZNF189 ZNF197 ZNF205 ZNF211 ZNF217 ZNF239 ZNF254 ZNF267 ZNF277 ZNF300 ZNF317 ZNF35 ZNF354A ZNF37A ZNF382 ZNF395 ZNF414 ZNF441 ZNF449 ZNF485 ZNF521 ZNF530 ZNF567 ZNF569 ZNF57 ZNF573 ZNF582 ZNF615 ZNF618 ZNF622 ZNF680 ZNF684 ZNF70 ZNF700 ZNF710 ZNF804A ZP4 ZRANB2 ZSWIM8 ZWILCH ZWINT ZZZ3
Column: 1471-2180-10-244-S1.XLSX-S1_B-Unnamed_2

Genes (792): A2M ABCA1 ABTB3 ACAT1 ACAT2 ACOT11 ACSL1 ACSM3 ACVR2A ADA2 ADAM32 ADAM7 ADAMTSL1 ADORA3 AFF1 AFM AGBL2 AGMAT AGPAT5 AK8 AKAP3 ALAS1 ALDH1A2 ALDH8A1 ALDOA ALOX5 ALOX5AP AMDHD2 AMHR2 ANGPTL6 ANLN ANXA5 APOC1 APOE AQP10 AQP3 ARAP2 ARHGAP10 ARHGAP18 ARHGAP21 ARHGEF17 ARHGEF4 ARL6IP5 ARMC7 ARMCX3 ASB11 ASCC2 ASPM ATAD3C ATAD5 ATF3 ATMIN ATOX1 ATP1B1 ATP2B1 ATP2B4 ATP6AP2 ATP6V1A ATP6V1C1 ATP6V1D ATP8B4 ATP9A ATPSCKMT ATXN7L1 BACH1 BCAR3 BCAS1 BCKDHB BCL2L11 BCL3 BDNF BIRC3 BKGD BLOC1S6 BMF BORA BRCA1 BRICD5 BST2 BTG1 BUB1 BUB3 C21orf58 C2orf72 C3 C3AR1 C3orf22 C5AR1 C9orf40 CA12 CA14 CA2 CABP2 CADM1 CALML6 CAMTA1 CAPG CAPN15 CARF CAV1 CBX3 CCDC116 CCDC15 CCL1 CCL2 CCNB1 CCNB2 CCNK CCR1 CCR4 CCT8L2 CD14 CD160 CD163 CD164L2 CD1D CD300A CD320 CD36 CD53 CD83 CD86 CD9 CDCA7 CDH1 CDH2 CDK3 CDON CENPA CENPE CENPK CENPQ CENPU CEP290 CEP68 CFHR5 CHAMP1 CHD2 CHM CHMP5 CHRNA6 CHST15 CHST2 CIMIP4 CITED2 CLDN17 CLN8 CLSTN3 CNOT6 CNTNAP4 CNTRL COL20A1 COLEC12 CORO1B CREB3 CREG1 CRMP1 CSF1R CST9L CSTB CTDSPL CTNNAL1 CTSB CTSD CTSE CTSH CTSL CTSS CUEDC1 CWC27 CWF19L2 CX3CR1 CXCL1 CXCL13 CXCL8 CXCR2 CYBB CYFIP1 CYP1B1 CYP26A1 CYP27A1 CYTIP DACH1 DAPK1 DCP1A DCPS DDIAS DDIT4L DDR2 DEFB118 DEFB127 DENND5A DHRS3 DHX58 DIAPH3 DIPK1B DKK1 DOCK10 DPYSL3 DSCC1 DTX4 DUSP1 DUSP10 DUSP4 DUSP6 DUSP8 DUSP9 DUT DYNC2I2 DYNLT1 EBI3 EED EMC2 EML1 EMX2 ENTPD1 ENTREP3 EPB41L3 EPS8 EPSTI1 EPYC ERLIN1 ETV5 EVA1B EXOSC9 FABP3 FABP4 FAM13B FAM170A FAM184A FAM186A FAM20C FAM216A FAM234B FANCD2 FANCF FATE1 FBN2 FBXL16 FBXO17 FBXW2 FBXW8 FCAMR FGFBP1 FGG FGL1 FGR FIGNL1 FIRRM FN1 FNDC3A FNIP2 FRY FUCA1 GABRR3 GADD45G GALM GARNL3 GARRE1 GBP2 GCG GCNT2 GEM GEMIN4 GEMIN8 GFRA3 GHR GINS1 GINS2 GLUL GM2A GMPS GNB5 GNGT2 GNL3L GNRH2 GPNMB GPR34 GPR65 GPR82 GPR83 GPX3 GPX8 GRK7 GSAP GSX1 GTF2A1 H2AC25 H2BC17 H2BC3 H3C10 H4C2 H4C3 H4C6 HAVCR2 HBB HBEGF HBP1 HCK HELLS HEPHL1 HIBADH HIP1R HLA-DQA1 HMGB1 HMOX1 HMX1 HNRNPA3 HPCAL1 HRH1 HRK HSD17B1 HSD17B6 HSPA12A HTATSF1 ICOSLG IER3IP1 IFI16 IFI30 IFI44L IFI6 IFIH1 IFIT1 IFIT2 IFITM1 IFNGR1 IFNGR2 IFT20 IFT74 IGFBP3 IGFLR1 IL10 IL10RA IL1B IL1R1 IL22RA2 IL27 IL32 IL36A IL7R INF2 INO80 IQGAP2 IRF1 IRF2BPL IRF9 IRX5 ISG15 ITGA3 ITGA6 ITGAX ITGB5 ITK ITLN1 JADE1 JAK3 JUN JUNB KBTBD11 KCMF1 KCNJ6 KCNN3 KHDRBS2 KHDRBS3 KIAA0513 KIAA1549 KIF11 KIF15 KIF20B KIF24 KIF2A KIF3A KIF7 KIFBP KISS1R KIT KLF14 KLHDC8B KRT28 KRT71 KRT80 KY LACTB LAMP5 LAT LENG8 LEUTX LGALS3 LGI2 LMNB1 LNPEP LONRF2 LOXL2 LPAR4 LRIG1 LRP5 LRRC25 LRRC8C LRRCC1 LRRN4 LY96 LYL1 MACROH2A2 MAFB MAGEA1 MAGEH1 MAGI1 MAP1B MAP1LC3A MAP3K8 MARCHF4 MARCKS MARVELD3 MATK MAU2 MAVS MCAM MCM4 MDFIC ME1 MEIOB MERTK MGLL MLC1 MLNR MMP14 MMP9 MND1 MNDA MOGAT1 MON2 MOXD1 MPPED2 MRPL12 MRPL35 MRPS11 MS4A3 MS4A6A MSC MSH2 MSH6 MTFR2 MTSS1 MYC MYH1 MYH10 MYH7B MYH8 MYO6 MYO7B NAALAD2 NANOS1 NASP NAT14 NATD1 NCKAP5L NECAB3 NEDD4 NEMF NES NET1 NFIC NFIL3 NFKBIA NFKBIZ NIBAN2 NIBAN3 NIN NIPAL4 NISCH NLRC4 NLRP5 NMNAT3 NOL9 NOTCH3 NPC2 NPL NPTX1 NR4A3 NRARP NSD2 NTRK2 NUCB2 NUP155 NUP210 OAF OAS1 OBI1 OPRK1 OSBPL11 OTOP3 OTX2 OVCH2 OXCT1 OXGR1 P2RX4 P4HA3 PAGR1 PALLD PALM PAQR4 PARPBP PASD1 PBK PCLAF PDCD4 PDCD6 PDE4DIP PDGFC PDK4 PDYN PELI2 PFAS PGBD2 PGBDF PGD PGM5 PGR PHETA1 PHLDA1 PIF1 PIGR PIK3CB PIM1 PIR PLEKHO1 PLEKHO2 PLIN2 PLK3 PLOD2 PLXND1 PM20D2 PNKD PNN PNPLA6 POGLUT1 POLG2 POLQ POLR1F PON2 POU4F2 PPP1R3F PPP2R2C PPWD1 PRKCI PRKDC PRLHR PRLR PRP4K PRTG PSD4 PSEN2 PSMA8 PSTPIP2 PTCHD1 PTPRF PTPRG PTPRO PTPRQ PTPRZ1 PWWP2A PYGL R3HDML RAB20 RAB2B RAD17 RAD51 RAD51C RAD54B RALY RAPH1 RARRES1 RARRES2 RBM14 RBM47 RBP3 RCAN1 RCBTB2 REPS2 RFC2 RFWD3 RGCC RGL1 RGS1 RGS18 RGS2 RGS20 RGS6 RHOBTB3 RIN2 RIOK2 RNASEH2B RND3 RNF13 RNF130 RNF138 RNF167 RNF32 RORA RPS6KA2 RRM2 RSPH9 RTKN2 RUFY2 S100A12 S100A7A S100A8 SACS SAMSN1 SAMTOR SAT1 SBF2 SCLT1 SCML2 SCPEP1 SCRT2 SDSL SELENOM SEMA4C SEMA6D SEMG2 SENP3 SENP6 SEPTIN1 SEPTIN10 SERPINA11 SERPINB8 SERTAD1 SESN3 SETX SFT2D3 SGIP1 SGO1 SH2B3 SH3BP1 SH3TC1 SIGLEC9 SKP2 SLA SLAIN1 SLAMF8 SLC11A2 SLC12A6 SLC22A10 SLC22A6 SLC25A20 SLC26A11 SLC28A1 SLC28A3 SLC31A1 SLC31A2 SLC38A1 SLC38A6 SLC43A2 SLC47A2 SLC4A8 SLC9A5 SMC2 SMC4 SMG1 SMPX SMTN SNAP91 SNIP1 SNTG2 SNX1 SOD2 SOX11 SPATA13 SPATA20 SPATA6 SPC25 SPP1 SPSB4 SPTB SQOR SRARP SRD5A2 SRSF1 SRSF6 SSB STARD13 STAT1 STK32A STMN1 STS STX11 STX17 STX7 SYPL1 SYT7 TACC3 TACR1 TACR3 TAS2R16 TBX2 TBX20 TCEAL2 TCP11L2 TDO2 TDRD7 TENM2 TENT4B TESK1 TEX15 TEX30 TFAP2C TFAP4 TFDP1 TGFA THADA THAP6 THBS1 THBS4 THOC7 TIPARP TK1 TLR5 TMEM138 TMEM151B TMEM243 TMEM255A TMEM41B TMEM74B TMEM9B TMT1A TNFAIP2 TNFAIP3 TNFAIP6 TOP2A TPST1 TPST2 TPX2 TREM2 TRIP13 TRPM8 TSPAN10 TTK TTLL11 TTLL4 TTYH3 TUBA4A TUBB2A TXK TXN TYMS UBE2T UBL3 UBL4B UBR2 UCP1 UGCG URB2 USP1 USP18 VCAM1 VEGFB VLDLR VPS4A VRK1 VTN VWA3B VWF WASF1 WDR11 WDR18 WDR4 WDR90 WIPI1 YBEY YEATS4 ZBTB44 ZFAND3 ZFHX3 ZFP36L1 ZNF101 ZNF142 ZNF146 ZNF273 ZNF324B ZNF461 ZNF555 ZNF569 ZNF573 ZNF586 ZNF644 ZNF680 ZNF703 ZNF778 ZNF808 ZSCAN16 ZWINT
Column: 1471-2180-10-244-S1.XLSX-S1_C-Unnamed_2

Paper: PMC2954873 (part 1 of 2)
